Paper: PMC8767020
Gene lists read by software from the paper's tables and supplementary files (Rummagene). Names were converted to human gene symbols, whatever the organism studied; row order is not kept.

Column: Data_Sheet_1.docx-2-Antibody_blocking_targets; Data_Sheet_1.docx-3-Antibody_blocking_targets; Data_Sheet_1.docx-4-Antibody_blocking_targets; Data_Sheet_1.docx-5-Receptor_candidates; Data_Sheet_1.docx-6-Receptor_candidates; and 4 more
Caption: Information of materials used is available in **Supplementary Table 1**  Click here for additional data file
Genes (9): CD36, CSPG4, ICAM1, NCAM1, PECAM1, PROCR, SELE, SELP, VCAM1
